Source: Rummagene, which extracts columns of genes from supplementary tables. Genes are given as human symbols even where the study used another organism, and not in the table's order.

Genes (84): HIF1A, RRAGB, ILK, PTEN, TELO2, AKT1S1, EIF4EBP2, PRKCE, PRKAB2, GSK3B, RICTOR, STK11, RPS6KB2, PIK3CD, INSR, AKT2, PRKAG2, IRS1, PTPA, CAB39L, IGFBP3, IKBKB, RPS6KB1, RHEB, EIF4B, AKT3, HSPA4, YWHAQ, DEPTOR, CDC42, TSC2, MAPK3, RRAGC, MLST8, VEGFC, PRKAB1, FKBP1A, IGF1, RRAGA, VEGFB, PRKAA1, DDIT4, CHUK, EIF4EBP1, PIK3C3, MAPK1, RPTOR, RPS6KA1, PRKAA2, CAB39, PLD1, SGK1, PPP2R2B, HRAS, PRKCA, VEGFA, RHOA, AKT1, PIK3CA, PRKAG3, STRADB, MYO1C, PPP2CA, ULK1, RPS6, PDPK1, MTOR, PRKCB, PLD2, RPS6KA2, PIK3CG, TP53, MAPKAP1, FKBP8, PRKCG, PRKAG1, RPS6KA5, ULK2, RRAGD, EIF4E, DDIT4L, INS, PIK3CB, TSC1
Column: fmed-08-547849.nxml--Gene_symbol
Caption: with rejection (+DSA/+AMR) and without rejection (+ DSA/–AMR and –DSA, controls) are shown in **Table 5**  Cellular processes regulated by mTOR signaling and differential expression genes between patients with rejection (+DSA/+AMR) and without rejection (+DSA/–AMR and –DSA/–AMR)DDIT4, VEGFCULK1PRKCBHRAS, IGF1, IGFBP3, RPS6KA2PRKAG3INSEIF4E, PPP2CA, RPS6KA2

Genes (89): TP53, EIF4EBP2, GAPDH, PRKAA1, MLST8, MAPK1, PTPA, MYO1C, PIK3C3, MAPK3, INS, SGK1, INSR, PRKAB2, HIF1A, RRAGA, RPS6KA2, PRKAG1, STRADB, PIK3CD, FKBP1A, PRKAA2, IKBKB, IRS1, DEPTOR, AKT2, RICTOR, RPS6, PRKAG3, VEGFB, RPTOR, IGF1, RPS6KB1, PPP2R2B, CAB39, HSPA4, ACTB, RRAGB, TSC1, AKT3, PRKCA, GSK3B, B2M, PLD1, VEGFC, EIF4EBP1, CAB39L, RHOA, RHEB, DDIT4L, RPS6KA5, PRKCB, ULK1, RRAGD, AKT1, AKT1S1, FKBP8, EIF4E, MAPKAP1, TELO2, ULK2, PDPK1, MTOR, PRKAG2, PTEN, PIK3CB, VEGFA, YWHAQ, RPLP0, DDIT4, RPS6KB2, RPS6KA1, RRAGC, CHUK, PIK3CA, PRKCG, ILK, STK11, PRKAB1, PRKCE, CDC42, PLD2, HPRT1, PIK3CG, HRAS, PPP2CA, EIF4B, IGFBP3, TSC2
Column: fmed-08-547849.nxml--Genes

Paper: PMC7927668
